Source: Rummagene, which extracts columns of genes from supplementary tables. Genes are given as human symbols even where the study used another organism, and not in the table's order.

Genes (98): SLC14A1 FXYD3 KRT17 AGR2 CD9 KRT7 TFF1 STEAP4 CLDN7 ARG2 FOXA1 HES1 TMPRSS2 PLA2G2A TMC5 SORD KRT8 CXADR SMIM22 HEBP2 MYO6 SLC45A3 ELF3 SLPI RAMP1 LCN2 CREB3L1 PMEPA1 TCEA3 GPRC5A SOX9 KRT18 EPCAM ID1 AQP3 PPP1R1B NPY TSPAN1 CDH1 ADI1 H2AJ CRABP2 AZGP1 TSPAN8 RDH11 NKX3-1 TMEM141 NFIX SLC39A6 MSMB SFN RARRES1 KLK11 NUPR1 SPDEF F3 KLK4 ATF3 SCGB3A1 ZG16B CKB EHF STEAP2 KLK2 SPOCK1 KLK3 SPON2 TBX3 TACSTD2 LRRC26 PRAC1 MMP7 WFDC2 KRT15 KRT5 SPINT2 PERP ARFGEF3 KLF5 ALDH1A3 CLDN4 HOXB13 NEFH CLDN3 GOLM1 GDF15 TFF3 PSCA NEDD4L SEC11C MGST1 DSP KRT19 PDLIM5 ACP3 SLC44A4 S100A2 ATP1B1
Column: mmc4.xlsx-Sheet1-Epithelial_cells

Genes (91): CD96 CXCR6 TNFAIP3 XCL2 HCST RHOH CD7 ICOS BTG1 CITED2 STAT4 PTPN22 IFNG LEPROTL1 GPR171 CD3E SLA GZMM RUNX3 IL7R RAC2 CD52 BCL11B CST7 IKZF1 CTSW CYTIP CD8B CD247 EML4 ITGA4 XCL1 GZMA FYB1 STK17B PTGER4 PARP8 PIK3R1 S100A4 CCL4 SRSF7 CD3D FYN CD69 CLEC2D IL2RG KLF6 IKZF3 SPOCK2 CEMIP2 CD8A CCL5 SAMSN1 LTB PTPN7 ARHGDIB KLRC1 RORA CD3G PPP2R5C ETS1 SKAP1 CXCR4 TNF TSC22D3 RGS1 CORO1A ZFP36L2 TAGAP CCL4L2 SYTL3 KLRB1 DNAJB1 TBC1D10C GZMK ACAP1 IL32 CD48 STK17A ARHGAP9 PTPRC CD2 EVL DUSP2 LCK GNG2 ARL4C BORCS5 STK4 NCOR2 TSPYL2
Column: mmc4.xlsx-Sheet1-T_cells

Genes (99): LGI4 C11orf96 NR2F1 C1S TNS1 CPE SLIT3 CALD1 MYLK TBX2 PTN COL1A1 FILIP1L SOD3 CNN1 MAP1B PDGFRB RCAN2 NR2F2 TGFB1I1 SYNPO2 IGFBP7 BGN EPS8 CCL2 PALLD RARRES2 IGFBP6 JAG1 MRGPRF GJA4 IGFBP5 CAVIN1 EHD2 CRISPLD2 ECRG4 PRRX1 COL6A2 MYL9 NEXN SPARC COXFA4L2 FXYD1 CCN1 CAV1 KANK2 RRAD COX4I2 LGALS1 CSRP2 EFHD1 TIMP3 MYH11 AEBP1 PLN ACTA2 MGP TPM2 COX7A1 FBLN1 APOD COL1A2 CCDC80 ADIRF PDE5A TAGLN TINAGL1 TPM1 COL14A1 CAMK2N1 SELENOM LMOD1 COL18A1 ADAMTS1 GJC1 MAP3K20 LHFPL6 FRZB PCP4 CRYAB IFITM3 DCN ADRA2A DSTN NOTCH3 HIGD1B CAVIN3 FLNA PPP1R14A COL6A1 PLAC9 RERGL RGS5 C1R MFGE8 RHOB SERPING1 MCAM COL3A1
Column: mmc4.xlsx-Sheet1-Fibroblasts

Genes (100): RAMP2 CAV1 FAM110D FAM167B ARHGAP29 C11orf96 JAM2 SH3BP5 LEPR SPARC CALCRL PCDH17 EGFL7 VWA1 LIFR WWTR1 CRIP2 SPARCL1 TGFBR2 IGFBP4 NOSTRIN KDR TIMP3 ECSCR COL15A1 SOX18 CD93 ID3 PTPRB VWF IGFBP7 ADAMTS1 SPRY1 CTNNAL1 LMCD1 TCF4 SPTBN1 ELK3 TM4SF18 A2M ENPP2 CLEC14A LDB2 SLCO2A1 PLVAP DLC1 GASK1B GSN RNASE1 TGFBR3 NRP1 KLF2 ADGRF5 IFITM3 AQP1 MMRN2 EPAS1 HSPG2 CLDN5 ETS2 ACKR1 EMCN CYYR1 COL4A1 C2CD4B ENG ITGA6 BMPR2 CLU INSR TSPAN7 CD34 PALMD EMP1 HYAL2 SELE THBD CCN2 DIPK2B SOX17 PODXL LMO2 ABCG2 RAMP3 NHERF2 ADGRL4 GNG11 EHD4 SOCS3 IL33 NES IFI27 SELP HEG1 FLT1 PECAM1 PLPP3 CAVIN2 UACA ESAM
Column: mmc4.xlsx-Sheet1-Endothelial_cells

Genes (99): CIITA MT1G LST1 IL1B CSF1R LY86 HLA-DMB C1QC FGL2 PLAUR SPI1 NPC2 ADAP2 HLA-DRA CLEC10A CXCL8 TGFBI CSF2RA CTSB HLA-DRB5 AIF1 BCL2A1 IER3 MS4A6A C3 MRC1 SGK1 RGS10 PLEK HLA-DPB1 FCER1A FCER1G C1QA G0S2 MSR1 APOC1 RGS1 CD86 TREM2 CTSS OGFRL1 TYROBP RNASE6 C1QB SAT1 CTSD PLD4 FCGR2A MT1M SAMHD1 CD68 PHACTR1 ADAM28 CPVL GPNMB TMEM176B IL18 RNASET2 HLA-DQA2 IGSF6 FCGR3A TYMP PLXDC2 CCL3 RGS2 GRN SELENOP HLA-DRB1 APOE CLEC7A HLA-DQA1 HLA-DQB1 MS4A7 CYBB SLCO2B1 CD74 CXCL16 CD14 KCTD12 YWHAH CCL3L1 SLC8A1 FTL CD83 CTSZ OLR1 MAFB P2RY13 HLA-DPA1 HLA-DMA GPR183 LYZ AXL DAB2 IFI30 CCDC88A MNDA CST3 PSAP
Column: mmc4.xlsx-Sheet1-Macrophages

Genes (97): PTGS2 SRGN CALB2 MATK BIRC3 MYADM RHEX GZMH GATA2 KIT CST7 HPGDS VWA5A SOCS1 LAT2 ARL5B CAPG EFHD2 S100A4 EMP3 CTSW FXYD5 PRF1 ARHGEF6 TPSAB1 KLRD1 RAC2 CPA3 HDC MS4A2 SAMSN1 DHRS9 LMNA BMP2K NR4A2 PLIN2 GADD45B CD69 NFKBIA FTH1 DUSP2 ALOX5AP TYROBP NFKBID TPSB2 METRNL LMO4 PTGS1 CSF1 GLUL LTC4S KLRG1 ZEB2 KLRF1 ACSL4 CD247 RGS13 FCGR3A CD83 DUSP6 ZNF331 GZMA SAMD3 BHLHE40 GPR65 RGS2 MAOB DDIT4 NR4A3 STMN1 GNLY BTK ANXA1 LIF CCL3 FGFBP2 FCER1G TENT5A ICAM1 AREG GCSAML LAPTM4A SGK1 ARHGAP18 SELENOK GALC IL33R PLEK TMEM233 ALOX5 NKG7 NFKBIZ VIM PLAUR SLC18A2 GZMB HPGD
Column: mmc4.xlsx-Sheet1-Mast_cells

Genes (96): C5AR1 S100A12 PPIF LST1 APOBEC3A AQP9 NLRP3 TYROBP FPR1 NAMPT CD93 MNDA CCL20 THBS1 PTGS2 TNFAIP2 CCL3 G0S2 SERPINB2 OLR1 IL1RN SRGN FGR PLAUR S100A4 BCL2A1 LYZ S100A8 IER3 TKT CYBB ITGAX TNFRSF1B FCER1G PHACTR1 FCN1 CD68 ACSL1 CFP GK BASP1 IRAK3 PSAP MAFB CXCL8 IL1B CSTA TLR2 TNFAIP6 CSF3R CD300E PTPRE MS4A6A ZEB2 NCF2 EREG SERPINA1 SPI1 CLEC7A DUSP6 DMXL2 PLEK SLC11A1 STXBP2 CXCL3 LGALS2 LYN AIF1 VCAN S100A9 CLEC12A COTL1 FTL PLBD1 EHD1 TMEM176B CXCL2 PLIN2 NFKBIA ATP2B1 NFKBIZ MPEG1 CD36 CD55 PTX3 FTH1 AP1S2 NCF1 FGL2 GPCPD1 CTSS CD14 TYMP MS4A7 SOD2 MXD1
Column: mmc4.xlsx-Sheet1-Monocytes

Genes (86): LY86 MS4A1 CXCR4 SELL SP140 NFKBID RASGEF1B BANK1 MZB1 EZR VPREB3 CYTIP STK17A LYN CD37 CD74 RALGPS2 POU2F2 HLA-DMA ADAM28 PDE4B CD52 TNFRSF13C CD79B FCRLA AIM2 HLA-DQA2 IRF8 BCL11A FCRL1 DERL3 KLF2 GPR183 FCGR2B CYBA FCMR MARCHF1 SNX2 PHACTR1 SP110 YPEL5 UCP2 LY9 HLA-DPB1 TNFSF9 HLA-DQB1 NIBAN3 SWAP70 CCR7 BLK HLA-DRB5 CD22 CD19 HVCN1 CCDC50 LYL1 CD79A P2RX5 TSC22D3 SPIB HLA-DRA CD83 TNFRSF13B LIMD2 ORAI2 LAPTM5 RIPOR2 MEF2C POU2AF1 NCF1 HLA-DQA1 PRDM2 JCHAIN HLA-DPA1 CD55 EEF1B2 RBM38 OTUD1 CXCR5 ARHGAP24 HERPUD1 LTB SMAP2 GNG7 RUBCNL HLA-DMB
Column: mmc4.xlsx-Sheet1-B_cells

Genes (97): PRIM2 SEC11C IGFBP5 HGD CDC42EP5 NME4 BASP1 ARG2 MT1G KLK4 NIPAL3 SCD ANTXR2 GREB1 SYT7 VEGFA CREB3L4 CD177 SORD MT1M NCAPD3 PLA2G2A TMEM79 NCOA4 PEBP4 NEFH SMS DCXR DBI MT1F IRS2 CCK CRISPLD2 RLN1 RDH11 SLC45A3 ENDOD1 AZGP1 MSMB IDI1 ANPEP MT2A GLO1 PAK1IP1 SLC30A4 PMEPA1 CPE SLC39A6 PTMS BNIP3 VIM ADIRF LSAMP DMXL1 ELOVL5 SPDEF TMPRSS2 TMEM220 CD38 DHCR24 FADS2 MT1E ZBTB20 CKB SPATC1L FAM3B KLK3 ZNF761 NDRG1 ZNF532 NKX3-1 PRDX6 MESP1 DHRS7 PTGR1 PTN ALOX15B TMEM141 AFF3 HERPUD1 CITED1 MME DPP4 ACP3 SOCS2 GNG4 FKBP5 RAB27A LIFR SLC39A10 RCAN3 LRRC26 GMPR NAAA TSC22D3 GCNT2 EPHX2
Column: mmc5.xlsx-Sheet1-Luminal_cells

Genes (100): FHL2 FOS GAS6 GADD45A SERTAD1 MARCKS KRT5 DST THSD4 TRIM29 RND3 FBLN1 CSTA TIMP3 DKK3 PRNP ETS2 DLK2 LGALS1 DSC3 BTG2 MEIS2 GSTP1 SCPEP1 COL17A1 SOX4 MAFB JUNB SLC14A1 HSPB1 POLR1D DEFB1 H3-3B EGR1 PERP H4C3 DAPL1 INTS6 PHLDA3 MT1X MYL9 ID3 CCN1 IER3 KRT15 STMN1 SERPINF1 NPPC LY6D PLP2 IGFBP4 ACTG1 BCL11A CDKN1C S100A2 YBX3 KRT14 ID4 MYC IGFBP7 FOSB ATF3 DHRS3 DDIT4 UBC KLF10 ISYNA1 CCN2 CCL2 ITGA2 S100A14 TP63 GJA1 KRT17 FLRT3 PDLIM1 DUSP2 CLDN1 SOCS3 NFE2L2 KRT13 ID1 NTN4 ZFP36L2 SFRP1 PALLD IGFBP2 IER2 JUN EEF1B2 MPZL2 SFN CTSB FOXQ1 FERMT1 LAMB3 LY6E PITX1 AOPEP RAP2B
Column: mmc5.xlsx-Sheet1-Basal_cells

Genes (97): OLFM4 TSPAN3 HES1 ROBO1 RHOV KRT19 NR4A2 BTG3 TFF1 SELENBP1 LCN2 MEIS2 CXCR4 ASS1 GSTP1 DUSP4 DUSP2 CCL4L2 CD69 KRT7 CP UPK1A PTPRC PLAAT4 RGCC LXN GDF15 CHPT1 ZFP36L1 GNPTAB TNFAIP2 CD82 CYBA MGP GSTA1 FOSB DUSP5 SERPINB1 SRGN ELF3 TMSB4X ID1 SCGB1A1 FAM3D ANXA2 KLF5 ZFP36 CLDN4 RARRES1 ATP1B1 MACC1 KRT13 CXCL17 SLPI PIGR IL32 IER3 TFCP2L1 ETS2 S100P EZR MUC4 TM4SF1 IGFBP3 CRABP2 WFDC2 CCL4 C19orf33 AQP3 LIPH STK17B S100A6 ATF3 CCL5 SCGB3A1 NCOA7 LTF CLDN3 SCUBE2 CLU SDC4 GABRE MMP7 GPRC5A ADGRF1 LGALS3 CD55 S100A4 FOS RAB11FIP1 FXYD5 TNFSF15 ARHGDIB TNFSF10 HPGD ZFP36L2 CEBPB
Column: mmc5.xlsx-Sheet1-Intermediate_cells

Genes (95): CADPS FAT1 BICD1 NUCB2 CNTNAP2 MAOB KHDRBS3 ELK4 TDRD1 GUCY1A1 KCNC2 GOLM1 GLMP TSPAN1 SLC10A7 MYO6 SLC25A6 USP9Y SLC44A4 SLC4A4 MCCC2 NPY STEAP4 TRPM4 DNAJC10 HLA-DMB FNIP2 PLPP1 PLA2G7 CSGALNACT1 ALDH1A3 SMIM22 ABCC4 H2AJ HSD17B6 RAB3B SH3RF1 CHRM3 GFUS GASK1B AMACR HPN PLEKHH1 PDLIM5 OR51E1 APOD CAMKK2 LUZP2 SPOCK1 REPS2 SMIM31 MBOAT2 EMB ERG F3 AGR2 KLK2 TP53INP1 NAALADL2 TSPAN13 MS4A8 TMEM45B MACIR THSD7A HDLBP FBXO25 GALNT7 SPON2 OR51E2 PEX10 PPP3CA MPC2 NEDD4L DDC HLCS NUPR1 STEAP2 KLK3 TMEFF2 CPNE4 KCNN2 CACNA1D COXFA4L3 EEF2 ARFGEF3 CDK19 UTRN FOLH1 ARHGEF38 MARCKSL1 ANKRD29 RAMP1 GTF3C6 LCP1 GHR
Column: mmc5.xlsx-Sheet1-PCA3_cells

Genes (97): SLPI CXADR DSP TSTD1 MPC2 PRAC1 TFF3 CLDN4 KRT18 FOLH1 KRT17 TMEM141 PERP PPP1R1B AR SEZ6L2 TIMM13 RAB3B TSPAN8 WFDC2 CDH1 F3 MYO6 STEAP2 LRRC26 CD24 ACP3 KLK3 AGR2 SMS MESP1 PDLIM5 EHF EPCAM KLK11 FXYD3 TPD52 FOXA1 SMIM22 NKX3-1 SOX4 ARFGEF3 ELF3 SEC11C KCNC2 PMEPA1 PCSK1N TCEA3 TMEFF2 RAB25 SPDEF CLDN7 GDF15 KLK2 NME4 HOXB13 ARG2 TM7SF2 SPON2 MARCKSL1 TSPAN1 RAMP1 AZGP1 STEAP1 KRT15 GOLM1 KRT8 MSMB KLK4 DCXR SLC44A4 PPDPF PRDX2 CLDN3 KRT7 ADI1 ZG16B HEBP2 TMC5 TSPAN13 CKB TACSTD2 NEDD4L TBX3 MDK PPP3CA MMP7 NUPR1 KRT19 RDH11 SLC45A3 SORD SPINT2 SPOCK1 TMEM238 TMPRSS2 SFN
Column: mmc6.xlsx-Sheet1-Epithelial_Cancer_cells

Genes (97): CREM YPEL5 GNG2 RORA GZMA SRGN TSC22D3 RHOH LEPROTL1 RUNX3 ARL4C KLRD1 GZMM CCL4L2 CRIP1 GZMK HLA-B CTSW GZMB PTPRC PPP2R5C CD96 RAC2 LTB CD3D TMSB4X CD247 CST7 DOK2 DUSP4 B2M FYN LCK STAT4 SAMSN1 TUBA4A SYTL3 SLA CORO1A ICOS SPOCK2 TIGIT EVL HLA-C CYTIP PIK3IP1 IL7R GMFG DNAJB1 S100A4 CLEC2D CD3E PRF1 RGS1 CD8A PTGER4 NCOR2 ISG20 IL2RG CD53 ETS1 CD2 IL32 CD3G HLA-A CD7 CXCR4 FYB1 KLRB1 CD48 STK4 ARHGDIB PIK3R1 SRSF7 CCL5 CD52 HSP90AA1 CCL4 XCL2 ZFP36L2 CD69 STK17A CD8B GNLY DUSP2 LSP1 HCST TNFAIP3 CLEC2B PTPN22 ACAP1 GZMH IKZF1 STK17B BTG1 RGCC NKG7
Column: mmc6.xlsx-Sheet1-T_cells

Genes (99): GSN CCN1 IGFBP7 TGFB1I1 RERGL COL6A3 LGALS1 ADIRF COL4A2 IGFBP6 SOD3 SERPING1 SFRP4 CAV1 COL1A2 RARRES2 LMOD1 C11orf96 SERPINF1 ACTA2 COL6A2 CNN1 PALLD MFGE8 FXYD1 GJA4 C1S TIMP1 CRYAB CCL2 PLN IGFBP5 COX7A1 CALD1 KANK2 AEBP1 IFITM3 LHFPL6 TPM2 RRAD PTN MYLK DCN PPP1R14A GEM SYNPO2 CCN2 CRISPLD2 MYL9 FLNA A2M DSTN PLAC9 APOD MYH11 MAP3K20 HIGD1B C1R CSRP2 COXFA4L2 PCOLCE COL1A1 FN1 CCDC80 CAVIN3 FILIP1L COL18A1 BGN TIMP3 IGFBP4 ADAMTS1 TPM1 NOTCH3 SELENOM TAGLN ECRG4 SPARC MGP COL3A1 COL14A1 SPARCL1 COL6A1 PDGFRB MCAM TINAGL1 GADD45B NR2F2 NR2F1 CAVIN1 FRZB THY1 RGS5 COL4A1 PRRX1 EPS8 COX4I2 MFAP4 FBLN1 MAP1B
Column: mmc6.xlsx-Sheet1-Fibroblasts

Genes (99): HYAL2 ENG GJA1 VWF INSR PALMD CLU VAMP5 SOX18 EMCN CALCRL GNG11 IGFBP7 FAM167B RAMP2 ELK3 ABCG2 RNASE1 COL4A2 TM4SF1 STOM PLPP3 ESAM LIFR KLF2 LDB2 AQP1 THBD NHERF2 SH3BP5 TCF4 MMRN2 CAVIN2 SPTBN1 ADGRL4 ITGA6 SPARC TMEM88 CYYR1 PRCP BMPR2 IL33 CAV1 IGFBP4 RAMP3 DLC1 VWA1 GSN DIPK2B ECSCR HEG1 TIMP3 SELE EPAS1 COL4A1 CAVIN1 SLCO2A1 ENPP2 SPRY1 APP COL15A1 STC1 A2M IFITM3 EGFL7 LMO2 ADGRF5 VCAM1 WWTR1 KDR C2CD4B FLT1 TGFBR2 CRIP2 JAM2 SOCS3 ID1 IGFBP3 SELP PCDH17 EMP1 PODXL IFI27 SPARCL1 ETS2 LMCD1 CDH5 PTPRB CLEC14A CD93 TM4SF18 ADAMTS1 PLVAP CD34 CLDN5 HTRA1 PECAM1 ACKR1 HSPG2
Column: mmc6.xlsx-Sheet1-Endothelial_cells

Genes (98): IL1B SPP1 CD14 FGL2 COXFA4L3 IER3 FCGRT HLA-DQB1 HLA-DPA1 MAFB CTSS LY86 C3 CD68 CAPG ACP5 TREM2 CST3 SELENOP TYMP LST1 HLA-DRA SDS CD74 MS4A6A FCER1G RNASE6 PLAUR PHACTR1 APOC1 HLA-DMA IFI30 SPI1 FCGR3A NPC2 CYBB MNDA APOE SOD2 PSAP MT1G CTSH CCL3 DAB2 HLA-DRB5 FTL CXCL3 C1orf162 MSR1 GRN PLXDC2 SGK1 IGSF6 LIPA CD83 MS4A7 HLA-DMB FCGR2A C5AR1 C1QB CTSZ CTSB CXCL8 TYROBP HMOX1 MS4A4A HLA-DQA2 C1QA CPVL ITGB2 LGMN HLA-DQA1 PLEK AIF1 OLR1 G0S2 LILRB4 GPR183 CXCL2 KCTD12 GPNMB HLA-DPB1 LYZ CTSD HLA-DRB1 CSF1R CTSL LAPTM5 TMEM176B CYBA RNASET2 CXCL16 SERPINA1 C1QC RNASE1 CCL3L1 CLEC7A BCL2A1
Column: mmc6.xlsx-Sheet1-Macrophages

Genes (98): RASSF5 TPSB2 CLU ARHGAP18 SLC18A2 ALOX5AP GPR65 NFKBIZ NFKBIA GLUL HPGDS DUSP6 CD83 ICAM1 TENT5A HDC CD37 ARHGDIB CD44 PLK3 LTC4S SDCBP RGS1 THAP2 SRGN ANXA1 S100A4 LMO4 CPA3 CSF1 SGK1 DDIT4 MS4A2 CREM CALB2 BIRC3 RAC2 GRAP2 DUSP10 EMP3 FTH1 BHLHE40 KDM6B PTGS1 LMNA RGS2 LEO1 LAT CTSD TYROBP VWA5A ARHGEF6 CAPG IL33R ID2 GALC TMEM233 RGS13 PTGS2 TPSAB1 GADD45B LAPTM4A CNRIP1 BTK PLAUR SAMSN1 MAOB BCL2A1 TDRD3 CTSG MSRA ACSL4 NFKB1 SMYD3 SOCS1 CD82 NFKBID CD69 SELENOK IL18 NSMCE1 GATA2 ALOX5 LAPTM5 AREG FXYD5 HPGD GCSAML BMP2K VIM CKLF LIF KIT FCER1G LAT2 REL NR4A3 RHEX
Column: mmc6.xlsx-Sheet1-Mast_cells

Genes (96): TNFAIP2 IER3 EMP3 CFP FGR EHD1 LYZ LAPTM5 LST1 CD300E TYROBP PLAUR BCL2A1 ITGB2 LILRA5 PTPRE MXD1 FPR1 THBS1 AP1S2 TNFRSF1B CXCL3 MNDA CPVL ZEB2 GK RETN CCL20 UPP1 PPIF SOD2 FCN1 TYMP HLA-DRA SERPINB1 C1orf162 FGL2 S100A12 SRGN S100A9 SAT1 PLEK S100A8 CLEC7A EREG FCGR3A CD44 CTSS NAMPT CD55 PTX3 NFKBIA CSF3R VCAN TIMP1 MPEG1 TGFBI NCF2 STXBP2 PTGS2 FCGR2A SERPINA1 OLR1 SERPINB9 CEBPB IL1RN CXCL2 LGALS2 AIF1 PSAP FCER1G CD68 ITGAX PHACTR1 CCL3 CYBA APOBEC3A TNFSF13B SLC11A1 NLRP3 CYBB FTH1 FTL G0S2 TNFAIP6 C5AR1 AQP9 SPI1 MS4A6A CSTA COTL1 MS4A7 S100A4 CXCL8 CD14 IL1B
Column: mmc6.xlsx-Sheet1-Monocytes

Genes (85): CCR7 FCGR2B TNFSF9 ARHGAP24 CYBA RHOH CD74 CD19 ORAI2 REL BCAS4 PRDM2 HLA-DQB1 HLA-DPB1 STK17A SMIM14 HLA-DQA2 ADAM28 CD70 CYTIP CD37 TSC22D3 LY9 HLA-DRB1 POU2AF1 SMAP2 HLA-DRB5 CORO1A LSP1 CD53 CXCR4 GPR183 CD79B MEF2C TMEM156 MZB1 CD79A GPSM3 EEF1B2 LIMD2 PHACTR1 YPEL5 BCL11A CD55 TNFRSF13C HERPUD1 JCHAIN IRF8 GNG7 HLA-DMA RUBCNL LYN FCMR PIM2 HLA-DMB SPIB NOP53 CD52 CD83 CD48 TNFRSF13B HLA-DPA1 POU2F2 LAPTM5 EZR VPREB3 HLA-DQA1 MS4A1 SP110 NCF1 PDE4B FCRLA TMEM243 LY86 BLK HLA-DRA PMAIP1 CD40 DERL3 BANK1 NFKBID ISG20 PLAC8 LTB RALGPS2
Column: mmc6.xlsx-Sheet1-B_cells

Genes (92): BAMBI CCDC85B PTPRE TAGLN SNRPF MALSU1 TUBB2A COA1 SRM TMSB4X CENPW PGP PABPC4 ARPC5L IL13RA1 ATP5MK CKS1B PGAM1 TPD52L1 H2BC21 DHCR24 CD24 PPP1R14B SH3BP4 GSN COXFA4L2 MGAT5 TMED3 SPRY1 POLR1F GPI TPGS2 PIGT S100A4 TAGLN2 PFN1 ASPSCR1 BSG CREG1 TBX2 ITGB1BP1 SPATS2L RAC1 COX20 IGFBP7 DYNLT3 TFF3 BDH1 ACOT13 METRN SPINT2 CDKN2A RDX LYAR CISD3 APOD SDCBP CYC1 RASD1 TM4SF1 ZNF706 C11orf96 LRATD2 CD63 ACTA2 COX6C MAD1L1 TUBB2B SHROOM3 TPPP3 SNRPD1 TSLIG1 RBP1 PHLDA1 TXN TPM2 KCNMA1 NCBP2AS2 DNPH1 ISG20 MAGEF1 S100A13 MYL9 ISG15 H2AC6 PLAAT3 MSRB2 ARL4A IFT57 BGN PCCA MSRB3
Column: mmc7.xlsx-Sheet1-CRPC-enrichment

Genes (96): TUBB4B NBL1 BEX3 UBE2M SF3B5 RAB4A TIMM13 PSMD14 C1orf116 CAPZB AFF3 ETFB PCBD1 JPT1 RTRAF SERPINB6 ENHO RAN CENPX CCT3 STMP1 PLCG2 NDUFA5 FKBP5 PSMD8 SPDEF ATP5MC3 ZG16B ACAA1 SEC61B NCAPD3 PRDX1 RAB27A PAK1IP1 PARK7 PSMB1 NANS NDUFB2 ADH5 MMAB PHPT1 CKB ATP5PF MMP24OS ACAT2 ELOB NKX3-1 TSC22D3 TALDO1 ATP5F1B CHMP2A SNRPD3 PRDX6 EIF4A1 VEGFB ATP5MF CFL1 EEF1A2 NDUFB11 ZBTB20 GLRX2 ZNF593 GTF2H5 PTGR1 ENDOG FMC1 DCXR PTMS TMEM141 NME4 NDUFS5 GAMT ARG2 MICOS10 CCDC167 MZT2A PRDX2 MRPS33 PI15 MESP1 ADI1 MAP2K2 ATP5MJ ATP5MG ATP5IF1 CCT7 SELENOW SEC11C RTF2 TRIR PMEPA1 NDUFAF8 RHOU CAMK2N1 ATP5F1D DCTN3
Column: mmc7.xlsx-Sheet1-Luminal_cells

Genes (99): TM4SF1 TNFAIP2 ZFP36L2 HLA-B HLA-DRB1 CXCR4 CCL4L2 SCGB3A1 CCL5 PTPRC PDZK1IP1 MT2A LXN VSIG2 CD82 IGFBP5 CLU HLA-E NR4A1 TRAM1 LRRC26 CCL4 CTSB TSC22D3 ZFP36L1 WFDC2 IGFBP3 PLA2G2A ANXA1 RARRES1 HLA-DRB5 CEBPB CXCL2 DUSP23 TMSB4X ASAH1 GPRC5A CCL3 FXYD5 CP PIM3 RGS1 NPC2 HLA-DRA IFITM3 MT1E CD74 TGM2 SLPI PTGS2 SDC4 TNFAIP3 TSC22D1 SLC40A1 IL32 SOD2 CLDN4 DUSP4 LGALS3 AQP3 CRABP2 PIGR B2M CCND1 CD52 RGCC ANXA2 CD47 HLA-C LTF UPK3A PDE4B ZFP36 C3 HLA-DPB1 SCUBE2 TIMP1 HES1 AZGP1 VIM CYBA EMP1 ADIRF MGP SRGN LITAF CD9 HLA-DPA1 HLA-A ATP1B1 CEBPD MMP7 NR4A2 HSPA1A RHOV HSPA1B PLAAT4 KRT7 LIPH
Column: mmc7.xlsx-Sheet1-Intermediate_cells

Genes (97): KRT19 KRT14 ANXA1 KRT5 LGALS3 ITGA2 KRT17 AQP3 HSPB1 S100A16 RND3 FBLN1 AREG LAMB3 KLF5 GPX2 RAP2B MT1X S100P ETS2 KRT13 HLA-E MPZL2 SFN DKK1 HLA-A OLFM4 PDLIM1 DHRS3 CCL2 ITM2B FOS MAFF TACSTD2 CSTA GADD45A FHL2 JUNB GSTP1 S100A14 ZFP36L2 TM4SF1 NTN4 MYC ZFP36L1 IGFBP7 IFI16 DEFB1 GJA1 PPP1R15A S100A11 DUSP2 EDN1 ITGA6 YBX3 FLRT3 BST2 IER3 PERP CLU CLDN1 SERPINB1 DST ADM LY6D TIMP3 DDIT4 LIMA1 GBP2 CRYAB S100A6 TNFRSF12A PLP2 KRT15 FOSB GPRC5A ID1 CCN1 CTSH CTSB SLC14A1 IGFBP4 BTG3 KRT23 KRT7 EGR1 SOCS3 LMNA IFITM3 TRIM29 MEIS2 ANXA2 WFDC2 TUBA4A S100A2 TNFSF10 HLA-B
Column: mmc7.xlsx-Sheet1-Basal_cells

Genes (96): NUPR1 GPAT4 ATP11B MAOB EPCAM BRI3 HSPA5 SPOCK1 RHOBTB3 FBXO25 CRELD2 CADPS MIA3 KDM6A ACTR3 CDK19 ADRB2 ZMYM2 TMC5 ATP8A1 NUDT9 CASD1 LRRFIP1 HDLBP ANXA5 VPS13B TTC3 ZNF577 SENP6 P4HA1 GCNT1 DOP1B HIPK2 ZKSCAN1 GALNT3 DNAJC3 ACER3 SMOC2 NAALADL2 PM20D2 NRN1 PRSS8 TSPAN1 GJB1 BCAP29 STK39 THSD7A ELL2 BACE2 ATP2C1 FTL GUCY1A1 CCDC186 GALNT7 ELAPOR1 ABHD2 RGS10 MBOAT2 TCIM SCD SCARB2 SLC26A2 ALCAM TM9SF3 RRAGD MAPK6 P2RY1 TPT1 GASK1B SERINC5 CALU SDF2L1 SLC44A4 CDH7 DDAH1 SSR3 MLPH CENPX SEC63 NFAT5 SERF2 FAT1 KLK11 ZMYND8 TMPRSS2 CD2AP HACD3 DNAJC10 CRACR2B GOLM1 ATP5MC2 CCPG1 TFF3 CD164 GOLGA3 CANX
Column: mmc7.xlsx-Sheet1-ADPC-enrichment

Genes (93): PSIP1 RAB3B HMGN2 TFF2 KIF19 AGR2 RPN2 TMEM176A UBE2S UBE2C RGS16 HMGB2 PTTG1 TUBA1A ATP5MF INO80E INA SELENOK SMC2 TESC CRIP1 MUCL1 FABP5 CTXN1 DLGAP1 E2F1 ASCL1 TMSB15A SINHCAF ADISSP NFATC4 NTHL1 STMP1 CDC25B HES6 SMC6 ATP5PO FXYD6 CALM1 SELENOS RTN1 SEPTIN11 STMN1 CD79A ABRACL LCN15 NLRP1 ELOC CRABP1 UCHL1 RNASEH2A HOXA9 PRAC1 SIX1 BTG2 HSPB1 MYL5 H4C3 FHL1 PGF MAP1B PCNA TCEAL9 IL27 DLX5 TSPAN13 LRATD1 DAPL1 FRMPD2 UGT2A1 TRIR LY6H RASSF6 INSM1 RGS19 TP53I3 H2AZ2 RPA3 ATP5ME SYT1 SOX9 COTL1 C12orf75 TAGLN3 COL2A1 SYT5 TUBA1B CDKN2C ORMDL3 BEX3 MS4A15 ELAVL3 SOX4
Column: mmc7.xlsx-Sheet1-NE

Genes (119): CREB3L4 BCL3 E2F7 RELB MEF2A PRDM1 YBX1 SREBF2 RUNX2 CEBPD CEBPB XBP1 USF2 ELK4 MEF2C ATF4 RUNX3 TCF4 LHX2 GATA3 MAF EGR3 IRF8 EGR4 SMARCA4 NFKB1 NFE2L2 SOX9 MZF1 FOSL1 SOX7 REST ETS1 TAF7 CD59 HMX3 HLX TBX3 STAT6 FOXC2 BARX2 MSC ETV6 GRHL3 CUX1 SMAD5 MAFB MSX2 HOXD11 BCLAF1 BHLHE40 SP6 TCF7L2 ATF3 ELK3 NELFE KLF5 FOXO3 SOX4 TFF3 STAT2 ZC3H11A EZH2 NFE2L1 ONECUT2 TP63 EBF3 IKZF1 HES6 CREB3L1 HOXB13 TCF7L1 CEBPG E2F1 HOXA10 RFX3 FOXA1 EHF BATF3 JUND HDAC1 TFDP1 MAZ SREBF1 SPI1 NR2F6 CREB3L2 RARG KLF6 PBX1 ELF1 FOXP1 IRF4 TAGLN2 BRCA1 CREB3 ZNF91 NR2F2 BATF SOX21 DDIT3 FOXA3 EMX2 FLI1 PAX6 JUN IRF7 YY1 SPIB FOXP4 E2F2 IRF6 RB1 HOXA9 ATF5 GLI3 NFKB2 IRF5 CREB5
Column: mmc9.txt--Topic

Paper: PMC11391037
